Paper: PMC9644220
Gene lists read by software from the paper's tables and supplementary files (Rummagene). Names were converted to human gene symbols, whatever the organism studied; row order is not kept.

Column: dddt-16-3847.nxml--Formulae
Caption: established design included twelve runs of ADA loaded microsponges (ADA-MS) formulations as shown in **Table 2**  Composition of Adapalene Loaded Microsponges and the Observed Values of the Dependent ResponsesF1F2F3F4F5F6F7F8F9F10F11F12
Genes (10): ATP5PF, F10, F11, F12, F2, F3, F5, F7, F8, F9
